Paper: PMC8763695
Gene lists read by software from the paper's tables and supplementary files (Rummagene). Names were converted to human gene symbols, whatever the organism studied; row order is not kept.

Column: fmolb-08-691966.nxml--Name
Caption: 51 human genes related to the etiology and prognosis of FSGS (as shown in **Table 2**)  Fifty-one human genes related to the etiology and prognosis of FSGSACTN4ANLNAPOL1CD2APCLCN5CLCNKBCOQ6COQ8BCRB2G6PCINF2ITGA3JAG1MT-CO1MT-CO2MT-CO3MT-ND1MT-ND4MT-ND5MT-ND6MT-TFMT-THMT-TL1MT-TQMT-TS1MT-TS2MT-TWMYO1ENARS2NPHS2NUP107NUP133NUP160NUP205NUP85NUP93PAX2PLCE1PTPRORENSCARB2SEC61A1SGPL1SLC12A3SLC37A4SMARCAL1TBC1D8BTRPC6VPS33AWDR73WT1
Genes (5): ALB, EGF, FN1, KNG1, TTR

Column: fmolb-08-691966.nxml--Genes
Genes (44): ACTN4, ANLN, APOL1, CD2AP, CLCN5, CLCNKB, COQ6, COQ8B, CRB2, G6PC1, INF2, ITGA3, JAG1, MT-CO1, MT-CO2, MT-CO3, MT-ND1, MT-ND4, MT-ND5, MT-ND6, MYO1E, NARS2, NPHS2, NUP107, NUP133, NUP160, NUP205, NUP85, NUP93, PAX2, PLCE1, PTPRO, REN, SCARB2, SEC61A1, SGPL1, SLC12A3, SLC37A4, SMARCAL1, TBC1D8B, TRPC6, VPS33A, WDR73, WT1
